Gene lists read by software from the paper's tables and supplementary files (Rummagene). Names were converted to human gene symbols, whatever the organism studied; row order is not kept.

Genes (78): RTN4IP1 TMEM9B DHRS7B ZNF552 SLC25A3 TTC38 MRM1 KGD4 FAHD1 DNM2 DHRS1 PCCB DUS1L TTPA TMEM186 PNPO SMAGP ADAT3 LIAS STARD10 GDE1 HOXA3 PHB1 CDK20 PPARGC1A ZBTB7C SLC22A5 NOL12 MRPL34 OPLAH HINT2 SPRYD4 NDUFA10 ZNF789 SHROOM1 MANSC1 STAP2 PHB2 PDXP CD9 FAH RER1 PLCD1 S100A16 TSPAN6 COQ8A ANKRD9 CES2 MDH2 MEST ALDH3A2 EFNB1 ECI2 MRPS9 RPP25 PRDX5 DPP3 CA1 TOR1B ADCY6 TMEM63B VPS25 GNG5 DNAI4 RIPK3 COQ9 AVPI1 NDUFA6 PSMD3 MRRF PNPLA4 NDUFA1 CLCN2 PIGV YIPF2 DNAJC28 MMAB MRPL35
Column: 41467_2021_24470_MOESM5_ESM.xlsx-C3-Unnamed_6
Caption: built (see Methods; and Supplementary Text). As expected, the IBD-Boolean implication network (IBD-map; Fig. **2**)  Data 2

Genes (77): ILDR1 C14orf93 DCXR H1-0 ALG14 TMEM141 AIFM1 SIAE CYP2R1 PPDPF TRPM4 SFXN4 PPP1R16A UQCRB MRPL46 LCN15 NIT1 NDUFA2 SLC25A1 DGKQ USP30 DDTL CCDC51 CAPN1 DHDDS NDUFS7 MAVS AGFG2 NHSL3 PICK1 ADGRA3 CMTM4 TFB1M MTX2 NRARP HDDC3 SLC25A5 HINT1 PXMP2 YDJC TIMM13 P4HB COX7A2 LENG9 GFER PODXL2 MTMR11 ICA1 CHKA DPF3 TMEM102 PTPN18 TRUB2 DGAT1 MCCC1 RAB40B ZNF69 HADHA CRYL1 PSKH1 GPT STOML2 ACAA2 ZNF587 AACS HTATIP2 ATP5F1B SULT1A2 TMEM54 PREP GGH ATPAF2 NDUFV1 ZNF564 CPNE2 MVP PCYT2
Column: 41467_2021_24470_MOESM5_ESM.xlsx-C3-Unnamed_7
Caption: built (see Methods; and Supplementary Text). As expected, the IBD-Boolean implication network (IBD-map; Fig. **2**)  Data 2

Genes (77): PLCE1 DHRS4L2 TXN2 ITPA SRI C1QBP GALNT12 HOXA5 COX6C NTPCR DERA MRPS25 LDLRAP1 TMEM223 MRPL43 SRC NDUFS2 ATIC BLOC1S1 GOT2 SELENBP1 NDUFB9 SUCLG1 SLC25A4 ARSD PCCA PRDX6 CDKN2B APOBR UQCRC1 PFKL TMIGD1 HDAC1 STK38 NDUFAB1 GDPD2 SLC33A2 TMEM72 PKIB RDH13 VPS37B MPI HACL2 HSD17B11 CNNM4 KIF22 ATP5MJ AIFM3 PYCARD ANO10 ATP5PB SLC66A2 DCTN2 NR3C2 SUMF1 ADCK1 NOXO1 TKT TSFM COQ3 ELOVL1 HOXB7 POLR2H GLRA2 PMM2 TSLIG3C SLC25A10 UBAC1 RNPEP DTX4 PPCS ETFB BNIP1 ZNF219 PPP1R7 TRAP1 MDH1
Column: 41467_2021_24470_MOESM5_ESM.xlsx-C3-Unnamed_8
Caption: built (see Methods; and Supplementary Text). As expected, the IBD-Boolean implication network (IBD-map; Fig. **2**)  Data 2

Genes (76): SLC16A9 PC AKAP1 ACAA1 ENPP3 MTRES1 ZFAND2B PDHA1 MRPL41 ATP5PO AKAP7 KLK1 TMEM8B HEPH SLC67A1 VDAC3 ADAP1 ANG ACAT1 DLG3 BTBD6 RAB40C PADI2 NR2F6 CYCS CHPT1 KIF1C PLEKHG3 NANS PITPNM3 CAMK2N1 GLOD4 C8orf82 PLEKHJ1 DECR1 GSS PIGZ PPFIA3 BCAT2 DAGLA SLC39A2 BPNT1 ACSF2 COQ4 ACOT8 COX4I1 ECHS1 MGAT4B PHPT1 ECHDC2 PIP4K2C MRPS28 COX7B GIPC1 MYL5 TPRN MGST1 SLC4A4 HIGD1A ARHGEF5 ACOT2 RTKN TRAF3IP2 MRPL14 PDK2 COG2 MRPS5 PIK3R2 TACC2 NDUFC1 CRAT ADPRHL1 FASTKD4 PLCD3 ZNF816 TACO1
Column: 41467_2021_24470_MOESM5_ESM.xlsx-C3-Unnamed_9
Caption: built (see Methods; and Supplementary Text). As expected, the IBD-Boolean implication network (IBD-map; Fig. **2**)  Data 2

Genes (124): AVPR1A COL3A1 TCF4 LETM2 LAMB1 DCHS1 BNIP3 VCAM1 CDC50A SCPEP1 EVI2A PRICKLE1 PDE1C LYVE1 APOL3 SKAP1 NCDN IFNG ZDBF2 GEM INPP4A AXL WIPF1 ASAP1 SRGAP2 TBC1D9 PRR16 NLGN2 LILRB2 SLC10A6 C1S DOCK8 SFXN3 ZFPM2 COL18A1 FAM241A SHANK3 RFTN1 KL INHBA VSIR PTPRM OLFML1 LILRB1 TGIF2 GPR176 CHL1 PARP9 LATS2 TSPAN2 FIBIN DSEL CD3G SLC7A2 CSGALNACT1 PYHIN1 CYRIA CREB3L2 TMEM154 CYTIP VASN STK10 PTGFR IRF2BPL ANKRD6 LBH FHL5 AHNAK2 IL10RA SCARF1 STK4 HS3ST3B1 SLC23A2 NLRP1 PHTF1 ALPL ZIK1 CHST11 PMEPA1 TSHZ3 ELOVL2 TMEM26 STK3 SIX1 TGFB3 PARD6G CLEC2D WDFY4 VCAN RAPGEF1 ATP8B2 ANTXR1 PCDH12 FAM13C PPFIBP1 KCNT2 PRKCH ADARB1 EHD3 DOCK4 CFI SNX10 LHX6 OGT CBX6 ACTN1 STARD9 CASP4 FRMD4A NRP2 PTPN7 OLFM2 ZNF154 CSPG4 RBPMS2 ITGA4 WASF1 RIPOR2 PTP4A3 RAB8B RAMP2 PLCB2 ANKDD1A MCTP1
Column: 41467_2021_24470_MOESM5_ESM.xlsx-C4-Table_S2-VII_List_of_genes_in_cluster_4
Caption: built (see Methods; and Supplementary Text). As expected, the IBD-Boolean implication network (IBD-map; Fig. **2**)  Data 2

Genes (125): TLL1 ADAMTS10 MSX2 FNDC4 RAB11FIP2 STEAP4 CASS4 PDE2A RAB31 CALCRL FMO3 XAF1 IL2RA GLT1D1 NID1 MMD GNG2 C2CD2 CLEC1A PLCG2 SPARC RPS6KA2 CCDC88A TXLNB MMP14 PIP4P2 GNMT SEMA3A CACHD1 PAM MYCBP2 PLEKHA2 TGFBR2 ST3GAL2 RASSF5 TSPAN11 IFI44 GLIPR1 GRAPL APH1B MAP3K12 HMCN1 ADAMTS4 ERO1B RAB23 DENND5A RGL1 MMP16 AKNA RASGRF2 MFAP3 VGLL3 CSF2RB DDR2 SLA2 AASS FBLN5 PLPPR2 HEY2 GPSM3 SKI CARD8 FILIP1 CNTRL PIP4K2A ARID5B ZNF618 JAM2 ZNF512B ZNF831 ZBTB4 NUAK1 ITGB3 DPYSL3 FZD4 SLC41A1 MYO5A MRTFB ARHGAP9 LUM MAP1A ROR2 FCHSD2 TGFBI CNR1 TXNDC15 PPP3CC AHR STX11 GNS PTK7 CCDC102B SPART GRID1 OGFRL1 SLFN12 TNFAIP2 RFTN2 RASSF2 SNX18 RGS14 TXK NFAM1 ARHGAP10 ANO2 CREB5 EFEMP1 BTK SELPLG ELMO2 IFI16 PAPPA CLIP3 CRTC3 ADGRE2 TRPC6 GPR174 APBA2 PARP8 CD99L2 PACS1 SLC8A1 SERPINB9 GZF1 CD3E
Column: 41467_2021_24470_MOESM5_ESM.xlsx-C4-Unnamed_1
Caption: built (see Methods; and Supplementary Text). As expected, the IBD-Boolean implication network (IBD-map; Fig. **2**)  Data 2

Genes (124): SHE ZNF280D CEP112 PEAR1 ADAMTS12 LGI2 PRPS1 NCKAP1L PIK3R5 DNAJB4 FADS1 SLFN5 PLBD2 MAMLD1 DOCK11 LTF CLIC2 SASH1 RAI14 CEP68 DPYSL2 FRY DIPK1B NAP1L1 FLT1 FAM171B RTL5 LCP1 DPYD TTC7B MAN1C1 AP1S2 MAP4K2 TOR1AIP1 EIF5A2 ITGA10 TLN1 CDK14 SP140L CD84 FAM124B ZNF521 SSH1 IDS SAMD4A PRNP CAV1 PDE10A ANKRD44 PXDN AMIGO2 FCAR KCTD15 CEP19 RFX5 PTGES GBP4 SMARCD3 RBPJ DTHD1 TSPAN9 GABBR1 ACTA2 MCC PPM1K CDH5 RNF213 TNC SDC3 CLMP UTRN CDH13 C16orf54 GJA1 TNS2 NOS3 SLA INPP5D ANKRD29 SYNGAP1 EML1 ARMCX2 TDRD10 RGS19 LAIR1 ARL13B FSTL1 CHST2 KCNJ15 BNC2 MRAS PDE7A SLC16A4 CYYR1 GIMAP6 UBASH3B ARHGAP28 LRRC4 EPHA3 AMOTL1 CFH QKI TM4SF18 RAB12 VIM MMP2 ROBO1 KIF26B GPR171 MCUB ITPR1 NR2F1 ADGRL4 PTGIR ARHGEF3 NRN1 ARSB STC1 THBD ITGA9 NXN UST LDB2 KCNA2
Column: 41467_2021_24470_MOESM5_ESM.xlsx-C4-Unnamed_2
Caption: built (see Methods; and Supplementary Text). As expected, the IBD-Boolean implication network (IBD-map; Fig. **2**)  Data 2

Genes (121): KLF7 MAP7D3 LYST SYNE1 PHTF2 COL12A1 TSHZ2 RASA3 SMOX THSD1 CDR2L STOM GAS1 NTNG2 RERG RASGRP1 CBLB SDC2 RORA IL2RB ZNF548 DKK3 PTPN12 LOX LOXL3 EID1 BCL6 OLFML2B TEK HOOK3 MID2 EHBP1 SNN CLK1 FYB1 IGFBP7 ARHGAP31 MAFB ZBTB46 RTL8B STK32B IRAK3 GASK1B GUCY1A2 SVEP1 RUNX1T1 JCAD MEIS2 SERPING1 PPP1R16B ENG IL1RAP LHFPL6 CD86 POPDC1 LCAT CYTH4 SMO TRPA1 APOLD1 VSTM4 CXCR4 SPRY1 FHIP2A FKBP10 DAAM2 GPR137B CLIP4 SNAI2 GIMAP7 HYCC1 WDFY2 ZNF385D TRPV4 WWC3 IFI6 P2RX7 CD93 FAT4 PRKAR2B CNRIP1 SEC22C BAG2 ESR1 AKAP12 SH2D1A CHSY3 SCARA3 RASSF9 EGFL6 TFPI DYNLT5 SRGN IQSEC1 PDZRN3 GUCY1B1 DNAJC18 SACS CYLD MSRB3 TGFBR1 RAB39B THSD7A SNCA NID2 NEDD4 RASSF8 PHLDB2 DOCK2 IKZF3 NOTCH3 RUSC2 ITGA7 MAP3K8 HVCN1 TET1 FRMD6 MAP4K1 RHOH TMX4 B3GNT9
Column: 41467_2021_24470_MOESM5_ESM.xlsx-C4-Unnamed_3
Caption: built (see Methods; and Supplementary Text). As expected, the IBD-Boolean implication network (IBD-map; Fig. **2**)  Data 2

Genes (123): CLIC4 LRCH2 TIE1 WNK3 CALHM2 EPAS1 FLI1 EFS A2M ERC1 B3GALNT1 SORCS2 GJA5 DENND3 CGAS PRKD1 SMTNL2 HSD11B1 SLC39A6 SNAPC1 PCDH17 KLHL5 ABLIM3 GPX8 HDGFL3 NLRC3 TFEC FGD5 CRISPLD1 ORAI2 CAPRIN2 CUBN INHBB TAGAP MSL3 EVI2B BACE1 ERG LMO2 SLC4A8 SNX25 COL6A1 DEGS1 DYSF WNK1 CLEC14A TMX3 PDGFRB PEG10 NIN SGCE SEMA4D SLC9B2 TIMP3 SNRK APBB1IP MPDZ TMEM108 ECEL1 ABCC1 SEMA4C SGCB PODXL HAPLN3 ZBTB25 COL27A1 PHLDA1 FGFR1OP2 HRH2 PTPN13 TMEM156 CD44 MXRA5 USPL1 GRK5 EDNRB TRPS1 DOCK9 SAMHD1 FAM234B ERN1 SH2D3C ACVR1 CCN1 LTBP2 ZNF467 REM1 PRKCB RGS5 RFLNB BOC SETD7 NR2F2 POGLUT2 EFEMP2 DUSP14 HIP1 SNTB2 ACSL4 FGF2 GPC6 NEXN PIK3R3 TAF3 ITK S1PR1 PALMD CHRD PSTPIP1 CHRDL2 FAM117A DNAAF9 CAVIN1 CSF1 PLEK SETX MYCT1 LMO4 FLRT2 SHROOM4 IRAG1 UBASH3A KLHL6
Column: 41467_2021_24470_MOESM5_ESM.xlsx-C4-Unnamed_4
Caption: built (see Methods; and Supplementary Text). As expected, the IBD-Boolean implication network (IBD-map; Fig. **2**)  Data 2

Genes (123): CD109 TSPAN18 GYG1 KCNJ8 NFATC1 ZNF423 SLC16A2 LTBP1 ARHGDIB KCNN3 STK17B TNS1 MEIS1 CLASP1 USP13 CHN1 PECAM1 BTN3A1 IKBIP CCR4 PHF21A MEF2C TRPC4 ZCCHC24 TACR1 EOMES ADAM19 MACF1 AKT3 ANP32E HLA-DOA LRRC70 SERINC1 ITGAM IRAK2 HIVEP3 PAIP2 P2RY8 SERPINF1 DCN NR3C1 PTBP2 WASF3 ADAMTSL4 HECW2 EVL COL5A2 ADGRF5 ICOS PIK3CD TCEAL7 CD38 GPR65 ARMCX3 ATXN1 TRIB2 BTN3A3 CLIP1 TTYH2 CALHM5 ZEB2 SERPINE2 BICC1 FAM162B ZFP36L1 RFX3 PROK2 H2BC14 GDF11 LAMA5 ANGPTL2 TM6SF1 ENO2 PARP15 PEA15 GIMAP8 SRPX2 GJA4 PLXND1 ZEB1 FSCN1 SOX5 PLS3 PMP22 FKBP7 CYRIB RCBTB2 CCDC141 CACNA1C NAB2 MAP3K20 RGS4 CR1 CYSLTR1 LCA5 PRDM1 COL6A3 STX2 HIVEP2 CD226 TRAF5 SEC14L1 SAMTOR TMEM47 KIF21B BICD2 ANGPT2 UBE2E2 COL4A2 NUMBL ANXA1 VAMP1 DOCK10 ENPEP TRAF1 APOL1 SLC6A6 GLT8D2 ZNF569 MYO1G ADCY7 ADAM23 TBC1D19
Column: 41467_2021_24470_MOESM5_ESM.xlsx-C4-Unnamed_5
Caption: built (see Methods; and Supplementary Text). As expected, the IBD-Boolean implication network (IBD-map; Fig. **2**)  Data 2

Genes (122): EMCN FILIP1L DUSP10 CXCL12 TMEM184B CCN2 HERC5 PFKFB3 OSBPL3 CFL2 LEPR SLC35B4 DNAJB5 GREM1 DRAM1 RHOQ MYO1F KIF3C VEGFC GIPC3 EHD2 HGF SWAP70 COL4A1 WAS PTPRC STARD8 DCUN1D3 CAV2 P2RY10 FGD3 ULK2 AEBP1 WWC2 LEF1 RIC3 IGDCC4 ARHGAP20 TRIM22 SERPINE1 ARHGAP29 HOMER1 MXRA7 TNFSF13B HHEX SNCAIP LRRC8C PACC1 PCDH18 PPP1R12A SAMD8 NAV1 TUBB6 TIAM1 COL5A3 EGR3 HOXB2 FBN1 ABCA6 IL15RA PBX3 WDR35 SLAMF1 COL1A2 RBFOX2 ARHGAP6 IL7R CDH6 PTPRS S1PR4 ARHGAP25 ELMO1 SFMBT2 GZMM CCPG1 KLHL2 DIPK2B PLPP3 LIMS1 EBF1 ADAMTS3 ST3GAL1 CA5B RIPOR3 ADAMTS1 MAP1B KCNAB2 SLCO3A1 CDYL2 TWSG1 ST8SIA4 CLSTN3 APOBEC3G TRERF1 SLC35F1 ETS1 ZBTB47 ETV5 SERPINI1 ZHX2 SYT11 NDST1 BMERB1 CTSK RORB PIAS3 RUBCN RASGRF1 MAB21L2 ARSG COL14A1 IL1A RINL CEP170 PLA1A FAM20A RASAL3 PYGO1 PDE4B PTPN14 ELOVL4 IL33
Column: 41467_2021_24470_MOESM5_ESM.xlsx-C4-Unnamed_6
Caption: built (see Methods; and Supplementary Text). As expected, the IBD-Boolean implication network (IBD-map; Fig. **2**)  Data 2

Genes (123): THY1 TMEM71 LAMB2 CD2 GBP2 SCD5 FJX1 SULF1 SLC12A4 RSPO3 ITGB2 FLNA MAP3K3 FNBP1 CALD1 RECK STAT2 VASH1 ARHGAP24 MAF TDO2 TNFSF8 COL8A1 CALU PNRC1 SOBP ASXL1 BCL6B SLC16A6 CD34 UCP2 MR1 CXCL6 DZIP1L PHACTR1 IRAG2 KATNAL1 MX2 BASP1 DYNC2H1 PPT1 KIAA1586 FPR2 IGFBP5 ADAMTS5 ADGRL2 ARMCX1 MCFD2 GPCPD1 FGD2 IL1R1 CSGALNACT2 HEG1 SYDE1 WNT2 RHBDF2 SCN3A KCNA3 FAM110B TPST1 TGM2 SH3PXD2B STAT4 PLPPR4 GRK3 GNA12 DZIP1 HABP4 FYN C1orf198 RIPOR1 BIRC3 RASGRP3 ADCY3 ATP11A ITPKB SLC38A2 IL16 CDH11 TRAT1 AIM2 ITGAL GAB3 GSDME CNTNAP1 C21orf91 FGFR1 PDE7B LCP2 FGF7 CARD6 RBMS1 PDCD1LG2 GPRC5B LIX1L SPIRE1 SGTB NOTCH4 RNF180 TTC28 ATP2B4 ABCD2 LOXL1 ANGPT1 LRCH1 CD80 RDX RAPGEF4 GJC1 JAM3 WWTR1 SCRN1 ITGAV ADAMTS7 CD274 GSDMC CD96 TCF7L1 MYH10 GNG11 PREX2 PLXDC1 PCNX1
Column: 41467_2021_24470_MOESM5_ESM.xlsx-C4-Unnamed_7
Caption: built (see Methods; and Supplementary Text). As expected, the IBD-Boolean implication network (IBD-map; Fig. **2**)  Data 2

Genes (123): CYP7B1 SLC9A9 ELK3 PKD2 LOXL4 EDNRA SLC22A15 KYNU ZNF532 BGN ALOX5 GPR155 DSE MEGF9 CNTLN TBCEL ARHGEF17 ITGB1 TRAM2 CD28 PDE1B AFAP1L1 ENTPD1 POLN RBPMS LRRK2 DBN1 MAP4K4 FAM114A2 AICDA PRKCQ RNF149 EVC CHST3 RAB3C NRP1 KLHL14 RHOJ FUT8 OSTM1 AGAP2 SP140 GLI3 FBXL7 SLC29A1 SH2B3 TLR4 IL18R1 DIXDC1 ELOVL5 DNAH8 PLCB1 SNX29 COL5A1 FAM89A SDK1 FADS2 JAZF1 GIT2 ADGRA2 FIGN NIBAN1 CDC42SE1 MOXD1 CIITA ST6GALNAC5 GBP1 NCOA3 LYL1 PARVG MITF FAM120C RBMS3 KIRREL1 TEAD2 PDGFRA SH3BP5 LAMA4 FMNL1 LRRC37B TNFAIP8 HSPA13 SNX20 CCN4 IKZF1 IL12RB1 ANO6 IL3RA NAP1L5 GIMAP2 ECM2 TUBG2 GPR4 PARP14 DLC1 BICD1 RNF24 EGFLAM CNN3 BEST1 ZAP70 ARHGEF6 SPARCL1 KCNE4 GNB5 STXBP1 COL1A1 CPT1C DAPP1 TMTC1 RASL12 SMARCA1 LYN SLFN12L GBP5 AMPH PDZD2 LAMC1 PLEKHH2 SLFN11 ELL2 LMCD1 PRICKLE2
Column: 41467_2021_24470_MOESM5_ESM.xlsx-C4-Unnamed_8
Caption: built (see Methods; and Supplementary Text). As expected, the IBD-Boolean implication network (IBD-map; Fig. **2**)  Data 2

Genes (123): IFITM2 MERTK JAK1 ADAMTS6 ZNF25 PDPN SULT1C4 BTN2A2 ADORA2A LPAR6 RILPL1 OSBPL8 TRO TMEM237 RHOBTB2 IL27RA CD53 F2R KDR TSPYL5 PLCL1 TSPAN5 COL15A1 ABCA1 IPCEF1 ADPRH SSH2 KANK2 THBS2 TMEM131L PAPSS1 TMEM64 LSAMP HSPG2 TREM1 SV2A SNED1 PDE1A MMRN1 PHC1 CDC25B TLR1 PLXNA1 SLCO2A1 ZFP92 TRPC1 NPC1 SAMSN1 C1R TMEM45A ITPRIP NES BMPR2 PIK3CG BRSK1 STAT5B THEMIS SLAIN1 CADM1 FMNL3 GIMAP4 SHISAL1 BCAT1 CDH2 MSN FNDC3B PREX1 CD247 F2RL2 DLG4 GNB4 DPY19L3 PTAFR LDLRAD3 AMN1 SETBP1 TMEM43 NOD2 ARHGEF25 OSMR PELO ACSS3 PLEKHG1 SAMD9L IL6ST TMOD2 WDR19 CCDC3 GAS7 GREB1 CRISPLD2 SIRPA SH3RF3 PPM1F TGFB2 ANXA5 PRDM8 CREM SGIP1 RUNX2 CACNA2D1 SHC3 PRSS23 FOXF1 KLHL29 RCSD1 RIMKLB ADAMTS2 GUCY1A1 NHSL2 MDFIC WARS1 SLC1A2 CTHRC1 FERMT2 GRB10 S1PR3 MATK OAZ2 SP110 CRTAP CHSY1 TIMP2
Column: 41467_2021_24470_MOESM5_ESM.xlsx-C4-Unnamed_9
Caption: built (see Methods; and Supplementary Text). As expected, the IBD-Boolean implication network (IBD-map; Fig. **2**)  Data 2

Genes (17): SIGLEC9 TNFRSF9 CD3D BATF BATF3 HK3 PLEKHO1 SIRPD CXCL1 PRAM1 FGR CALHM6 SLC7A7 PEA15 NCF2 CCR1 DEGS1
Column: 41467_2021_24470_MOESM5_ESM.xlsx-C5-Table_S2-IX_List_of_genes_in_cluster_5
Caption: built (see Methods; and Supplementary Text). As expected, the IBD-Boolean implication network (IBD-map; Fig. **2**)  Data 2

Genes (17): BCL2A1 MILR1 PARVB CLEC2B CIMAP1B FCGR3A EPSTI1 EMILIN2 PADI4 BST2 SP100 FSCN1 FFAR2 S100A12 ARID3A FAM20A ATP8B4
Column: 41467_2021_24470_MOESM5_ESM.xlsx-C5-Unnamed_1
Caption: built (see Methods; and Supplementary Text). As expected, the IBD-Boolean implication network (IBD-map; Fig. **2**)  Data 2

Genes (17): AIF1 VAMP5 TPST1 LY6E ETV5 TMEM140 FHL3 FCGR1A LILRA2 FPR1 SLC31A2 CSF3R OAS2 MNDA LILRA1 CTSH TESC
Column: 41467_2021_24470_MOESM5_ESM.xlsx-C5-Unnamed_2
Caption: built (see Methods; and Supplementary Text). As expected, the IBD-Boolean implication network (IBD-map; Fig. **2**)  Data 2

Genes (17): HLA-DRA MME ADAP2 ADGRE3 GPR141 PCBP3 RRAGD GYPC SLC11A1 PPT1 LMCD1 RASGRP4 HCK SLC15A3 FCN1 PAPLN ITGAM
Column: 41467_2021_24470_MOESM5_ESM.xlsx-C5-Unnamed_3
Caption: built (see Methods; and Supplementary Text). As expected, the IBD-Boolean implication network (IBD-map; Fig. **2**)  Data 2

Genes (17): LIPA CD300A LSP1 MYO1F CLEC4E PML ADGRG3 CST7 CCR5 S100A9 DRC9 ENTPD1 GZMB CLEC7A DRC11 A1BG GAMT
Column: 41467_2021_24470_MOESM5_ESM.xlsx-C5-Unnamed_4
Caption: built (see Methods; and Supplementary Text). As expected, the IBD-Boolean implication network (IBD-map; Fig. **2**)  Data 2

Genes (16): ADGRE1 SIRPA MFNG OAZ2 BASP1 LAPTM5 AQP9 RNF144B PLAU CFP FCGR2A TYROBP PLEKHF1 NFE2 GRINA AP1M1
Column: 41467_2021_24470_MOESM5_ESM.xlsx-C5-Unnamed_5
Caption: built (see Methods; and Supplementary Text). As expected, the IBD-Boolean implication network (IBD-map; Fig. **2**)  Data 2

Genes (16): POLN VMO1 UBE2L6 CLEC12A PKN1 APOL2 TTYH3 SCPEP1 TLR2 IFNAR2 ICAM2 CTLA4 PRF1 GMFG IL10 NLRP12
Column: 41467_2021_24470_MOESM5_ESM.xlsx-C5-Unnamed_6
Caption: built (see Methods; and Supplementary Text). As expected, the IBD-Boolean implication network (IBD-map; Fig. **2**)  Data 2

Genes (16): HTRA4 LILRA5 TNFAIP2 AKR1B1 ITGAX MRAS SLC35B4 HAVCR2 MAPK12 LY96 SLC1A3 LILRB4 C1S LILRB3 SYTL3 CLEC4D
Column: 41467_2021_24470_MOESM5_ESM.xlsx-C5-Unnamed_7
Caption: built (see Methods; and Supplementary Text). As expected, the IBD-Boolean implication network (IBD-map; Fig. **2**)  Data 2

Genes (16): CD300E MEFV SHFL C16orf86 LAP3 LRRC25 FBXO2 BLVRA CHST2 MGAM SIGLEC10 TAP2 PSTPIP2 IGFBP7 CMTM7 CHST15
Column: 41467_2021_24470_MOESM5_ESM.xlsx-C5-Unnamed_8
Caption: built (see Methods; and Supplementary Text). As expected, the IBD-Boolean implication network (IBD-map; Fig. **2**)  Data 2

Genes (16): FLT3 CXCR1 S100A8 P2RY6 TRIM69 LST1 ADA2 IL18RAP NPL CSTA HCLS1 CCL18 GNGT2 CXCR2 GPR137B GRK5
Column: 41467_2021_24470_MOESM5_ESM.xlsx-C5-Unnamed_9
Caption: built (see Methods; and Supplementary Text). As expected, the IBD-Boolean implication network (IBD-map; Fig. **2**)  Data 2

Genes (97): UBE2E2 FNDC4 STK17B GIMAP8 GLT8D2 TRIB2 PLS3 RCBTB2 ZCCHC24 CYSLTR1 ANP32E PHF21A OSTM1 SLC6A6 PTK7 EVL TSPAN11 MAP3K20 SNRK COL6A3 TMEM47 GSDMC PLXND1 ZYX WASF3 TBC1D19 MACF1 NUMBL CALHM5 ADAM23 BICD2 STX2 FAM162B ARHGDIB SERPINE2 CD109 NFATC1 CYRIB DOCK10 ADAM19 LCA5 PARP15 TRAF1 SOX5 PAIP2 CCR4 BTN3A1 ISL2 ZEB1 CD226 HIVEP2 CR1 FKBP7 KCNJ8 USP13 NR3C1 SPARC TRAF5 BICC1 HECW2 ICOS PDE2A ZNF569 MYO1G PIK3CD TSPAN18 PLBD2 SEC14L1 GRID1 CCDC141 ZEB2 VWF THBS2 GYG1 COL6A1 CD38 APOL1 VAMP1 FJX1 FUT1 P2RY8 ADCY7 EOMES PRDM1 TCEAL7 BTN3A3 HLA-DOA H2BC14 COL5A2 ANGPTL2 IRAK2 HIVEP3 KIF21B MEF2C GPR65 ENO2 AKT3
Column: 41467_2021_24470_MOESM5_ESM.xlsx-C6-Table_S2-XI_List_of_genes_in_cluster_6
Caption: built (see Methods; and Supplementary Text). As expected, the IBD-Boolean implication network (IBD-map; Fig. **2**)  Data 2

Genes (96): CA5B ST3GAL2 PACC1 BMERB1 PTGES ST3GAL1 FBN1 ARHGAP6 SWAP70 OSBPL3 PAPSS1 DIPK2B LTF CDYL2 IL7R ARHGAP29 RUBCN WWC2 ZBTB47 PFKFB3 RASGRF1 LRRC8C EHD2 LIMS1 CAVIN3 RASAL3 MAP1B CTSK KIF3C MMRN2 SCARF1 CDH6 TRERF1 TMEM184B ETS1 TNFSF13B CAV2 RAPGEF3 ADAMTS1 VEGFC WAS HGF ULK2 GZMM PTPRC DUSP10 FAM89A ITGA10 SERPINI1 MFGE8 RHOQ SLAMF1 ARHGAP20 S1PR4 LEF1 PDE4B SNCAIP HHEX ARSG PTPN14 CFL2 CEP170 APOBEC3G FGD3 RINL EMCN SAMD8 P2RY10 LEPR DRAM1 TNFAIP6 NDST1 PYGO1 EBF1 ZHX2 SFMBT2 MMP2 SERPINF1 TRIM22 ST8SIA4 STARD8 PTGIR DNAJB5 ABCA6 KCNAB2 NLGN2 GPR4 IL33 CCN2 GREM1 ARHGAP25 IL1A TWSG1 HERC5 RIC3 TIAM1
Column: 41467_2021_24470_MOESM5_ESM.xlsx-C6-Unnamed_1
Caption: built (see Methods; and Supplementary Text). As expected, the IBD-Boolean implication network (IBD-map; Fig. **2**)  Data 2

Genes (97): SH3PXD2B SULF1 LCP2 GAB3 FGFR1 WNT2 PHACTR1 LOXL1 DKK3 ATP2B4 SCRN1 TNFSF8 ANGPT1 PNRC1 RNF180 SLC16A6 ADGRL2 FGD2 STAT4 SGTB IL1R1 ARHGAP24 PLPPR4 SYDE1 IGFBP5 WARS1 KIAA1586 DZIP1 ABCD2 SELP ITGAL GNG11 DYNC2H1 GPCPD1 GRK3 GJC1 TRAT1 AEBP1 MR1 TRPV4 CSGALNACT2 PRRX2 RHBDF2 LIX1L RDX ADCY3 KATNAL1 OLFML2B KCNA3 ITPKB C21orf91 FAM110B HEG1 MAP1A CALD1 SCN3A RBMS1 MAP3K3 IL16 FNBP1 CDH11 TMEM71 BIRC3 ADAMTS9 RECK LAMB2 MCAM ADAMTS10 ITGB2 RASGRP3 PREX2 FLNA IRAG2 GPRC5B LGALS1 TGM2 IFI6 CD34 STK3 PDCD1LG2 CD80 CD96 UCP2 SLC38A2 SMOX CARD6 ADAMTS5 RAPGEF4 CNTNAP1 AIM2 JAM3 PDPN CHST14 SOBP WWTR1 CD2 GBP2
Column: 41467_2021_24470_MOESM5_ESM.xlsx-C6-Unnamed_2
Caption: built (see Methods; and Supplementary Text). As expected, the IBD-Boolean implication network (IBD-map; Fig. **2**)  Data 2

Genes (98): TLR4 RUNX1 PLCB1 PRICKLE2 GNB5 FIGN ZNF532 DYSF ARHGEF17 RNF24 AMPH PRKCQ SPARCL1 AICDA COL1A1 NIBAN1 ARHGEF6 KCNE4 IL18R1 SLFN11 DSE ALOX5 KLHL14 LYN KYNU FAM120C FAM114A2 TIE1 LMO2 NCOA3 PARVG ADAMTS7 ADGRA2 MXRA5 FSTL3 NRP1 LAMA4 IL12RB1 ARAP3 TEAD2 IKZF1 HAPLN3 AFAP1L1 SMARCA1 FMNL1 SOX7 DLC1 ZAP70 FAM124A CRIP2 SDK1 GIT2 LAMC1 ELOVL5 CYP7B1 JAZF1 RHOJ MAP4K4 CDC42SE1 FADS2 SH2B3 CNN3 CPT1C CIITA DAPP1 PKD2 LRRK2 TNFAIP8 SH3BP5 STXBP1 SP140 FBXL7 NOS3 ANO6 CHST3 RBMS3 BICD1 IFITM3 TBCEL LYL1 SNX20 EDNRA SNX29 SHANK3 TMTC1 FUT8 GABBR1 AGAP2 DIXDC1 MITF VASN CD28 PDZD2 ALPL GIMAP2 KIRREL1 PDGFRA DNAH8
Column: 41467_2021_24470_MOESM5_ESM.xlsx-C6-Unnamed_3
Caption: built (see Methods; and Supplementary Text). As expected, the IBD-Boolean implication network (IBD-map; Fig. **2**)  Data 2

Genes (96): ZNF25 CHN1 CDC25B CHSY1 SPIRE1 SULT1C4 TMEM45A GAS7 LSAMP LDLRAD3 NOTCH3 TMEM131L SAMSN1 SLAIN1 OSMR S1PR3 PDE1A C1R AMN1 TIMP2 MSN PMP22 ITGA7 TRPC1 SSH2 SLC1A2 COPZ2 TMEM64 SHISAL1 F2RL2 F2R CADM1 TGFB2 TSPYL5 GIMAP4 ADORA2A TMEM237 IL27RA PREX1 SHC3 KDR BRSK1 MATK ANXA5 TRO RASL12 SP110 CRISPLD2 PLCL1 SAMD9L IL6ST IPCEF1 HSPG2 ADPRH MDFIC TMOD2 RIMKLB SGIP1 MMRN1 FOXF1 VIM WDR19 GLT1D1 ITPRIP FMNL3 CCDC3 CD247 CEBPB PHC1 ADAMTS6 KANK2 LPAR6 THEMIS GJA4 LRRC32 GUCY1A1 TLR1 RAMP3 RCSD1 SNED1 PIK3CG FERMT2 ZFP92 NPC1 LAMA5 SV2A GREB1 PTAFR ANO2 NAB2 CD53 NHSL2 NES GNB4 BTN2A2 COL4A2
Column: 41467_2021_24470_MOESM5_ESM.xlsx-C6-Unnamed_4
Caption: built (see Methods; and Supplementary Text). As expected, the IBD-Boolean implication network (IBD-map; Fig. **2**)  Data 2

Genes (98): PDE1C FIBIN RFTN1 PARD6G ZNF154 MXRA7 NLRP1 EVI2A PHTF1 EPAS1 PRICKLE1 SLCO3A1 GEM ZFPM2 KCNT2 VSIR IFITM1 WASF1 BNIP3 FAM13C PRR16 ANTXR1 SLC7A2 LHX6 LATS2 FHL5 ITGA5 SNX10 TCF4 IRF2BPL DCHS1 DOCK8 WDFY4 RAPGEF1 VCAN PTPN7 SKAP1 DOCK4 MCTP1 STK10 CLEC2D RAB8B COL1A2 EHD3 KCNJ15 APOL3 VCAM1 TMEM154 ZIK1 RIPOR3 LILRB2 AHNAK2 DSEL NRP2 FAM241A COL3A1 COL5A3 SYNGAP1 LETM2 CFI PYHIN1 SLC23A2 CHRD IL15RA STC2 TSHZ3 TGFB3 IFNG IL10RA WIPF1 OLFM2 HABP4 CASP4 CBX6 FRMD4A LILRB1 OGT STK4 PLCB2 GPR176 SPOCD1 LAMB1 RIPOR2 TBC1D9 ITGA4 PTPRM ASAP1 LBH CYRIA AVPR1A CYTIP CD3G FKBP10 CHST11 PRCP ATP8B2 CSPG4 SLC10A6
Column: 41467_2021_24470_MOESM5_ESM.xlsx-C6-Unnamed_5
Caption: built (see Methods; and Supplementary Text). As expected, the IBD-Boolean implication network (IBD-map; Fig. **2**)  Data 2

Genes (97): IFI16 HEY2 CSGALNACT1 STAT2 GPR174 CNTRL RFTN2 TGFBR2 NOTCH4 STX11 ARID5B PAM SPART SLC41A1 MAP3K12 SLA2 ZNF831 MMP14 MMP16 APH1B MMD MSX2 PLEKHA2 ARHGAP9 GNS SLC39A6 ERO1B PACS1 GPSM3 CACNA1C BCL6B CALCRL BTK NCDN PARP8 LUM GRAPL RASSF2 PIP4K2A MYCBP2 TRPC6 C2CD2 RPS6KA2 PPP3CC GLIPR1 A2M PIP4P2 AKNA IL2RA GNMT GZF1 CNR1 SERPINB9 SLFN12 TLL1 FZD4 FBLN5 RAB31 CSF2RB VGLL3 MYO5A RASGRF2 ADGRE2 TXNDC15 RASSF5 GNG2 FCHSD2 NID1 OGFRL1 PLCG2 ROR2 CD3E TGFBI HMCN1 RGL1 AASS RAB23 TXLNB SELPLG CLEC1A ADCY4 GNA12 PGF DZIP1L DDR2 DENND5A ZNF469 CCDC88A CARD8 GRIP2 THY1 ITGB3 RGS14 SLC8A1 ADM NFAM1 TXK
Column: 41467_2021_24470_MOESM5_ESM.xlsx-C6-Unnamed_6
Caption: built (see Methods; and Supplementary Text). As expected, the IBD-Boolean implication network (IBD-map; Fig. **2**)  Data 2

Genes (96): TOR1AIP1 LRRC4 GIMAP6 GBP4 SMARCD3 FSTL1 FLT1 EGFLAM MCUB TTC7B ZNF521 DTHD1 CAV1 RGS19 CLIC2 ROBO1 XAF1 NAP1L1 FADS1 CYYR1 UBASH3B CEP112 SAMD14 BGN PECAM1 KCNA2 DCUN1D3 SLC16A4 CDH13 RFX5 NCKAP1L ANKRD44 GJA1 FRY CD84 COL5A1 EIF5A2 PPM1K ELMO2 NR2F1 ANKRD29 ECEL1 FAM124B PDE7A SAMD4A LAIR1 RTL5 ARMCX3 TDRD10 KCTD15 EML1 LCP1 SP140L LDB2 EPHA3 SLFN5 ARHGAP28 INPP5D C1QTNF1 ADGRL4 SHE BNC2 PIK3R5 MCC CFH OLFM1 CEP19 ARHGEF3 IL3RA CDK14 SASH1 QKI DOCK11 PRPS1 MAP4K2 RBPJ SLA C16orf54 PEAR1 DNAJB4 TM4SF18 ADAMTS12 ITPR1 PXDN COXFA4L2 NXN BEST1 GPR171 PDE10A RAB12 TSPAN9 TNS2 TNC LGI2 AP1S2 PDGFB
Column: 41467_2021_24470_MOESM5_ESM.xlsx-C6-Unnamed_7
Caption: built (see Methods; and Supplementary Text). As expected, the IBD-Boolean implication network (IBD-map; Fig. **2**)  Data 2

Genes (94): TEK RASGRP1 FAT4 MID2 WWC3 CD86 TFPI CTHRC1 WDFY2 EID1 IL2RB B3GNT9 SNN TMX4 RASSF8 VSTM4 KLF7 RASA3 TET1 TLN1 HVCN1 SNAI2 PRAF2 PPP1R16B POPDC1 IQSEC1 IRAK3 STOM SACS GRB10 ARHGAP31 RUSC2 SRPX2 SYNE1 MAP4K1 ENG LHFPL6 CXCR4 RASSF9 EGFL6 JCAD HYCC1 COL8A1 DOCK2 IL1RAP STK32B P2RX7 COL12A1 GAS1 CYLD PDZRN3 BCL6 SRGN MAFB PHTF2 TUBB6 ESR1 ARHGEF15 NPR1 NID2 KLHL2 TSHZ2 IFITM2 SDC2 CYTH4 PHLDB2 FRMD6 CLIP4 RTL8B ZNF548 RAB39B TRPA1 GIMAP7 RHOH IKZF3 GUCY1B1 SH3RF3 SH2D1A RUNX1T1 BAG2 CDR2L MAP3K8 RORA LOXL3 GUCY1A2 GASK1B KIFC3 ADAMTS2 PDLIM4 CLK1 THSD7A FYB1 THSD1 NTNG2
Column: 41467_2021_24470_MOESM5_ESM.xlsx-C6-Unnamed_8
Caption: built (see Methods; and Supplementary Text). As expected, the IBD-Boolean implication network (IBD-map; Fig. **2**)  Data 2

Genes (95): SMTNL2 PCDH17 TIMP3 PHLDA1 HIP1 POGLUT2 SEMA4C ARHGAP23 KLHL5 ESAM ERG APBB1IP PRKCB SLC4A8 PEG10 PLEK TRPS1 SH2D3C PLA1A TMEM108 RFLNB MSL3 CUBN WNK3 ACSL4 PALMD UBTD1 PTPN13 ORAI2 CCN1 ABLIM3 TMEM156 CHRDL2 MCFD2 SORCS2 CD44 SNX25 HLX ITK MYCT1 CLEC14A FGD5 IRAG1 TFEC MPDZ FAM117A FGF2 SIX1 EVI2B ERN1 KLHL6 UBASH3A HRH2 COL18A1 LRCH2 NIN SHROOM4 NLRC3 SEMA4D DENND3 ACTN1 FLRT2 PSTPIP1 B3GALNT1 REM1 NR2F2 PLXNA1 CLIC4 S1PR1 NEXN SNAPC1 CALHM2 LTBP2 PTPN12 SLC9B2 PTP4A3 ZNF467 ACVR1 PMEPA1 HDGFL3 FGFR1OP2 PDGFRB PCDH12 CAPRIN2 PIK3R3 FLI1 USPL1 SERPING1 ZBTB25 RGS5 CGAS TAGAP PODXL CAVIN1 HSD11B1
Column: 41467_2021_24470_MOESM5_ESM.xlsx-C6-Unnamed_9
Caption: built (see Methods; and Supplementary Text). As expected, the IBD-Boolean implication network (IBD-map; Fig. **2**)  Data 2

Genes (214): NCKIPSD MACIR NECAB3 BANF1 SIVA1 RPS8 TMEM102 GSTZ1 FOXRED1 MSRB2 SHROOM1 MYG1 MTX1 ETFDH NARS1 IGSF9 IL17RE CKB C1orf53 ACOT13 PSMD9 RBM47 PGM1 CNPY2 RPS19 PTER PFKL FAM32A TRAPPC6A PSMD4 BOLA1 PRRG4 RPL36 OGFOD3 PAQR8 MPI FABP1 MAPK13 SNRPD2 PMF1 JTB DOK4 ARHGEF39 MTCH2 NHSL3 PRKCZ PMM1 BCAS1 BRICD5 TP53I13 RPUSD3 RAB40B COX16 SNX30 COQ3 DPM2 PECR SLC35C1 UQCC2 CAT DYNC2I2 MRPL57 MEA1 SH3RF1 ATOX1 IFT27 ADCK5 AKAP1 STARD10 TIMM13 OXLD1 ZNHIT2 PMM2 ADCK2 RBX1 MRM1 TPI1 ZNF575 TXN MRPL16 VSIG10 CCDC183 LRRC45 AXIN2 OPLAH NUPR1 NENF TIMM23 MMAA SLC37A4 TRAPPC14 PRELID1 SLC35G1 CHMP2A POP7 LAMTOR2 MRPS2 CEBPG NDUFAF3 CIB2 SPR TMEM129 PTK6 NPC2 NAA60 SLC29A2 ZDHHC24 CLIC1 ATAD3A FAM120A ALPI SAMM50 NR3C2 SEMA6A F11R TIMM8B ECI2 CMC2 RPS14 CENPW PRDM7 MVB12A RPL36AL ZBTB7A EBP NDUFB4 SMPDL3B RNF208 RHOV NUDT22 SCAND1 RPS19BP1 OTOP2 ARMC7 CFAP410 ATP5F1B MRPS15 ALDH5A1 PSMD3 FCSK FAM3A RAB1B CHCHD2 ATP5PO AMACR E4F1 COX5B ATP5MG TIMM8A DHRSX SERINC2 TIMM50 PNPLA4 COX4I1 SH3BGRL3 NECTIN1 CST3 PTPMT1 ENTREP2 SQOR BOLA3 ZDHHC3 FAM3D CAPS HMG20B KRTCAP2 CD2AP SLC26A2 PDHA1 C19orf73 RABEP2 ECHS1 S100A6 SMIM15 PLCD1 AVPI1 GOT1 SLC25A3 PRR22 CLYBL SCNN1B GDE1 PFDN5 COMMD6 DAGLA SMDT1 ALG3 MAST2 SPAG7 SLC25A5 MARCKSL1 ZNF774 RPS6KA4 DOP1B COA8 TDP2 PIGU FCGRT CDC25C RDH5 IGF2BP2 RPL19 LIN7B GSDMB METTL17 PC RHBDL2 MLX MRPL37 SLC25A39 IGSF8 ASL EIF5A CDK10
Column: 41467_2021_24470_MOESM6_ESM.xlsx-C2-List_of_genes_in_cluster_2
Caption: Data 3

Genes (219): DNTTIP1 SH3BGRL2 SDHC HMGCS2 NMNAT1 COMTD1 RTKN CENPM ADGB RAD23A COX7C LHPP SCO1 ATP5IF1 ARL2 COX6B1 COXFA4L3 MAN1B1 NOL12 UGDH RBIS POLR2H MRPL41 PBDC1 GPSM2 NSDHL DGAT1 GTPBP6 SLC35A3 PHB2 CACNB3 CLTA SOD1 MIEF2 PHF7 MRPL28 FIBP TAF10 FBXL8 CDK20 FN3K RPL22 SCRN2 GINS2 TMED3 AIFM3 BLOC1S1 PATJ MUC1 C12orf57 COX7A2 PIN4 SLC67A2 MDH2 C1orf122 CYC1 CS FADD PPARG RABAC1 SHD CENPB UBXN6 COQ7 ZNF524 TRIR SERPINA6 SLC39A7 YIPF2 EDF1 MRPS9 ATP5PD GBA2 TSR3 IL20RA ATP5PF SMPD2 ZDHHC23 NDUFC1 TTLL12 TSLIG1 VIPR1 TMEM161A SMAGP SLC39A11 ACSF3 SLC25A20 HSBP1L1 WFIKKN1 PPP1R9A SSR2 BPHL VAV3 FA2H MOB3B DGKQ RHBDL1 PRRG2 ELOB ECH1 RPH3AL TMEM44 PPCS SLC68A1 MARVELD2 SAPCD2 NUDT14 ADCY6 MTRES1 ZNF428 PRDX6 RRP1 ZNF358 ACAD10 GSDMD TXNRD2 HDHD5 TOMM6 ADCK1 NELFB ZNF688 MED11 BCKDHB MAP1LC3A FHIP1B TPSG1 SLC33A2 LRFN4 TMED1 MIX23 CAAP1 TNNC2 MRPL58 ARL6IP1 MCCC2 PARP4 TTC39A RANBP1 MTG1 TLE5 CALML4 RPS2 TUSC2 PLGRKT GOLM1 PRKAB1 ATP5ME ZDHHC12 COX6C GABARAP CCDC125 DOHH ZNF124 TMEM82 PIGQ COX14 DAPK2 MKKS UQCRFS1 ADGRA3 HDDC3 PHPT1 MAF1 SERGEF CDC37 C8orf76 PTGR3 NAXE EMC9 YDJC SPA17 PCTP FHIT MRPL38 QDPR ARF5 LAGE3 ALDH7A1 SULT1A1 AAMDC SDSL SLC66A1 ZNF789 PLCB3 MCRS1 CAPN1 NDUFA9 TMEM177 THOC6 RPL38 ISOC2 SFXN4 PAPSS2 NDUFV3 MRPL51 DBNDD2 ERG28 RAPGEFL1 POU2AF3 EEF1B2 SLIRP AAMP MCCC1 CYCS PRSS36 NAA38 ZNF771 RPS25 NHSL1 URGCP ZNF57 SELENOH EPN1 YIF1B METRN TRUB2 RPS28 SDHAF2 TST
Column: 41467_2021_24470_MOESM6_ESM.xlsx-C2-Unnamed_1
Caption: Data 3

Genes (215): RPL13A CDC50B MRPS18C ANKRD54 SMPD3 MRPL14 ZNF681 WDR18 FBL CHCHD4 EPB41L4B OXSM CD9 PUDP RPL10A PROM2 PMPCA DHRS1 CFDP1 SERPINB6 TESMIN UBXN1 PICK1 NIPSNAP3A PTPRF COX7B PHYH CHKA JPT1 TMUB1 MIPEP CDK5RAP3 NIPSNAP1 B4GALT4 AKT1S1 CCDC112 CISD3 NDUFA8 KLK15 ANAPC15 RPL10L RHOT2 C6orf132 ALKBH7 FAM171A1 SPHK2 CSTB CCDC24 HADHA CAMK2D RPL26 NXPE1 THAP4 CAMK2N1 MRPL23 LDLRAP1 MGAT4B SLC25A6 HAGH ZNF311 RNF181 HES2 CISD1 NOP16 PDCD5 STUB1 RPL35 ZWINT HACL2 HDHD3 WDR83OS SLPI RPS6KA6 FOXH1 AQP11 SUCLG2 MGMT GFPT1 REPIN1 GPAA1 DHDDS SRI ITGA3 HPS6 GON7 CDCA8 CEBPA EPS8L1 UQCRC1 FUOM PEX16 SPECC1 FAM50A PADI1 AGPAT2 MARK2 UQCC5 B4GALT7 NEDD8 TMEM186 INPP5J HMGB3 CCDC22 RPL30 PYCARD ASB13 CYSTM1 SLC41A2 SEC13 ATP5F1D MRPL43 PGAM5 LRRC75A HDAC11 GLTP HDDC2 EXOSC5 RPUSD2 C15orf61 CDK5 SLC44A1 FKBP2 RBKS CTSD FDXR IMPA2 FBXL6 LIAT1 IMPDH2 IDH1 RPS11 GSR RPL6 VDAC1 PWWP2B LGALS9 MIA2 UNC93B1 PLA2G10 LRBA CHMP4B CMTM4 TBCB ADGRV1 DNAJC11 WHR1 NDUFS2 SLC16A9 NDUFS4 AP5M1 PIGZ ABHD17A ARL16 CARS2 SLC2A8 LRPPRC NHP2 PMVK PPIH RUSC1 HEPH ATP6V0D1 HCN3 TRABD2A NDUFB2 HEBP2 MAZ ALKBH4 IGFBP2 FAU C8orf82 PET117 ALPG OST4 MBOAT7 RPL34 ACOT7 TTC22 ACADS GLYCTK LSM7 POLDIP2 LAMTOR5 CLN6 UBA52 HADHB PLCD3 SNRPE RPS20 COMMD4 CCDC34 SLC35A4 ACADVL GK5 EHHADH RPL29 NECTIN3 ZNF823 FKBP8 BBLN ACSS2 NDUFAF8 SIMC1 TIMM10 SCAP MRPS18B SIGMAR1 SWSAP1 HOXA5 TADA3 RALGPS1 ATP5F1E PIP4K2C MPG PUF60
Column: 41467_2021_24470_MOESM6_ESM.xlsx-C2-Unnamed_2
Caption: Data 3

Paper: PMC8275683 (part 3 of 5)
